Paper: PMC3058890
Gene lists read by software from the paper's tables and supplementary files (Rummagene). Names were converted to human gene symbols, whatever the organism studied; row order is not kept.

Column: v1.xml-Table_II-Gene_Name
Genes (18): ACTRT2 ARHGEF16 CFAP74 FAAP20 GABRD HES5 MEGF6 MMEL1 MORN1 PANK4 PEX10 PLCH2 PRDM16 PRKCZ PRXL2B RER1 SKI TNFRSF14
